Paper: PMC4334912
Source: Rummagene, which extracts columns of genes from supplementary tables. Genes are given as human symbols even where the study used another organism, and not in the table's order.

Column: 13027_2014_Article_515.nxml--Primary_antibody
Caption: stained with HE, Giemsa and by immunophenotyping, according to the Word Health Organization (WHO) [**1**]  List of the antibodies used for immunohistochemistryDNMT-1DNMT3ATATBCL6BCL2CD20IgMCD30CD10CD79Irf-4CD38
Genes (7): TNFRSF8, BCL6, DNMT3A, TAT, MME, BCL2, CD38
